Paper: PMC7094872
Source: Rummagene, which extracts columns of genes from supplementary tables. Genes are given as human symbols even where the study used another organism, and not in the table's order.

Column: pgen.1008686.s007.csv--eGene_Symbol
Caption: in a 200kb window with a test p-value ≤ 1x10-5 for matching cell types (**S3 Table**)  Full results from the Mendelian Randomisation analysis.Listed are the lead VarSNP, MR analysis summary statistics (Beta, SE, P-value), eGene data set, MR heterogeneity statistics and variability-pQTL summary statistics, position and gene information.(CSV)  Click here for additional data file
Genes (222): ST6GALNAC6, OR1L8, RSPH3, MPG, DGCR2, TIMP4, FSTL3, MYO18B, RHBDL1, PGAP6, HRH1, MYO5C, GSR, PTPA, UTRN, NMB, FHOD3, OLFM1, TMEM65, ARFGEF3, AAAS, CNEP1R1, NACC2, CLDN15, ZNF805, SPDYE2, AKAP13, ATG9A, AEBP2, CREBL2, ZNF740, DCBLD2, CDK4, ECT2L, TBC1D19, TLR4, RASA4, FAM185A, ST6GALNAC4, CD109, DERL2, ANXA13, KBTBD11, MTAP, METTL26, MICAL1, SLC61A1, NOMO3, SUV39H2, MBD3, NOM1, WDR47, ANKRD46, LMBR1, CIT, MADCAM1, SLC6A17, KYAT1, CD1E, PSMA2, MTUS1, SCARF2, TRUB2, GSTM5, COL5A1, LEPROTL1, ZNF418, CMIP, ERH, PRR13, KRT18, ZNF75A, TYW2, DUSP4, ZNHIT1, RNF34, DTD2, FAM234B, ZDHHC12, SELL, ACTN1, APOLD1, KATNBL1, CAND2, BLZF1, ERMP1, CD72, PDE6H, RPL32, KLHL38, UNC119B, PXN, GSTM3, CERCAM, SLA, GGT5, UQCC4, CCDC181, POP5, GNPTG, AK1, XYLT1, CRYBB3, BCL2L14, ENG, DENND1A, DCAF8, METTL18, DYNLL1, STRBP, PGBD4, IFNE, SMIM18, NUDT19, KCNC4, SLC17A5, EXD2, HEATR3, SOAT1, ATP10A, TNK1, FPGS, EPS8, OR1Q1, TMC6, SLC1A4, PEPD, SLC7A5, IFT22, NOD1, PAEP, TMEM60, LY6K, NAB2, ZNF730, FASTKD3, MIGA2, GABARAP, TMEM132B, TUBA4A, ACSF3, KDM4C, DNM1, TSEN2, NCAPG2, SOCS3, ITGA9, RIOX2, CGAS, POLR2E, KCNA2, ROR2, SPAG1, FGF20, SOAT2, FOCAD, PIK3C3, SLURP1, VN1R1, ARHGAP9, TMEM71, SH3GLB2, HOXC4, ZNF667, DNAJA3, CHPF, SET, ARHGEF5, MUC20, SLC7A9, MANSC1, UBC, MSR1, TP53INP1, SPTAN1, GRK3, KIF13B, MBOAT4, CDC34, PRKRIP1, RNASE2, KRT77, NETO1, ARRDC4, METTL1, TANGO2, SYNGR2, RBPMS, RPP38, ZNF664, ITGB1, MYG1, NAIF1, STXBP1, NIBAN2, SCARB1, LIMS3, FAM20B, SMPD2, CYRIB, POLR2K, CDK9, TRIB1, OR52K1, RNF139, THSD7A, LTV1, SLC27A4, IQSEC1, ZNF675, MAP3K4, BMPR1B, PRMT6, UPK3B, TPGS2, EEF1A1, TMEM198, ARPP19, RRM1, WASHC5, SYNJ2BP, ZFAND2B

Column: pgen.1008686.s007.csv--VarGene
Genes (15): FCER1A, PTGDR2, IL7R, SELL, CD3G, NCAM1, CD8B, CCR7, CD14, CXCR3, CD19, CD4, MME, CD8A, PTPRC

Column: pgen.1008686.s007.csv--VarProtein
Genes (12): CD8A, IL7R, NCAM1, CD8B, CD19, SELL, PTPRC, CD14, CXCR3, CD4, MME, CCR7

Column: pgen.1008686.s007.csv--VarQTL_Nearest_Gene
Genes (83): UTRN, TEP1, DLGAP2, GABRB3, TMEM106B, FER1L6, BCL2L11, CD109, OLFM1, SMOC1, FRMD4A, MOCOS, PIK3C3, AHCYL1, SLC15A5, FAM20B, SGSM1, ASTN2, SCARB1, WDR72, DMRTA1, CUX1, TSNARE1, AIPL1, NTNG1, SLC28A1, APCS, MYO1A, ASAP1, GDF6, AEBP2, SRL, ART5, STIM2, GUCY2C, HECW1, AUH, SPRED2, TNRC6C, SLC4A3, CDH13, ST3GAL1, XYLT1, MYO18B, IGF2R, RGS22, ARRDC4, SARAF, GSAP, XXYLT1, REPS1, HRCT1, NRP1, F5, ARVCF, ZNF469, ARID3A, CRB2, SEPTIN9, ZNF805, ITGA9, MLLT3, NEUROD6, PYHIN1, GPR6, SOAT2, TAMM41, FMN1, ZNF730, NSMCE2, SLC7A9, DUSP16, SALL1, FGF20, AKAP6, KDM4C, DCBLD2, DNM1, UNC5C, TPK1, RALGPS2, MTRR, POP5
